Paper: PMC7248837
Gene lists read by software from the paper's tables and supplementary files (Rummagene). Names were converted to human gene symbols, whatever the organism studied; row order is not kept.

Column: molecules-25-02145.nxml--Framework_Type
Caption: diameter of the sphere which can be included in the microporosity are presented in **Table 1**  Characteristics of the frameworks of zeosils studied for water and LiCl solutions intrusion–extrusionCDOCHAMTFDDRLTAFERMFIITHSTFBECOKO*BEACFIDON
Genes (8): C11orf65, CDON, CFI, DDR1, FER, FTMT, LTA, TCFL5
